Gene lists read by software from the paper's tables and supplementary files (Rummagene). Names were converted to human gene symbols, whatever the organism studied; row order is not kept.

Genes (2060): TNFSF13B, MANEAL, GLCE, PLA1A, APCS, SIRPA, SLC3A2, CD44, NTRK2, RPLP2, C1QL3, TPPP3, OLFM3, CLEC3B, CHST3, SERPINA7, LRP8, PLOD1, GALNT1, PNP, ADGRB2, TNFRSF1A, S1PR1, ACHE, POFUT4, CHID1, ADAM11, ATP6AP1, IQGAP1, S100A1, LGMN, GPC1, SPOCK3, NUCB1, PDIA4, FXYD1, ST6GAL2, LCN2, FAM20B, CORO1C, AP2B1, SERPINB1, LINGO2, ERLEC1, ARMH4, PTGES3, LPA, RNF112, PSMB5, FREM1, FNDC1, CDH1, CD83, CPB1, BASP1, CD177, CFHR2, PPIC, CORO1B, NRCAM, RBP4, PLOD2, ADAMTS8, NEFL, AP2A2, DNM1, IGFBP7, GPLD1, HP, SRGN, ELN, PTHLH, OLFML1, ISLR, AEBP1, ALDH9A1, ALDOA, LILRB4, PAPLN, GDF11, ZFPL1, ADGRB3, NRXN2, DNAJC3, UQCC3, DLD, SEMA3F, CPA4, STX12, SAA1, CTHRC1, IL1RAPL1, CTSC, SNAP25, CTSO, PYCARD, ITIH2, ENPP6, CCER2, OLFML2B, C11orf87, GFRA2, AQP4, PCP4, KRTAP13-1, RMDN3, MT2A, EPDR1, SPARC, PAM, ST8SIA4, CAMK2G, TAGLN, PDYN, EPHB3, EGFL8, BMP6, CFHR3, TPM2, TMED9, CAMK2D, NCAN, VEGFC, PSMB6, OSCAR, CANT1, YWHAB, CHST10, APOF, ITGB2, PLA2G15, ERBB3, SH3BGRL, LRP1, PEAR1, GGH, CORO1A, KLK6, CBLN4, DDAH2, COL6A1, GNPDA2, GAS6, SAA2, PCDHAC2, CDH5, B4GALT3, SDCBP, LINGO3, DNAJB9, SFTPD, SEMA6B, C8G, KIAA0319, IGFBP3, ADAMTSL5, CDV3, PSMB4, ECM1, LCAT, BSCL2, TOR1AIP2, CSPG4, IL6ST, CDH23, PLS3, PLAUR, SYCP2L, SCUBE1, APRT, ERAP1, COL1A2, SORT1, PRNP, MAN1A2, COL4A1, IGLL5, DLST, EPHB6, C8A, FCGR2A, MAP2, RBP1, ALB, XPNPEP1, TPD52, DIPK2B, DNASE2, PLA2R1, QSOX2, ADGRB1, ARSA, TLL2, ECE1, PDCD6IP, AAMDC, ACTN4, TENM1, ADGRL1, CPXM1, NPDC1, TMX3, PGAM1, MLEC, ADIRF, TPST1, MAMDC2, APOB, ITGAM, S100A9, IL6R, CACNA2D3, SPOCK1, CPLX1, MAB21L2, PCDHB5, ADA2, HS6ST2, PTPRD, MDGA1, CALM3, CST6, DKK3, CCDC126, CCK, ENDOD1, CDH9, CASP14, TMED7-TICAM2, TAFA5, OMG, PSAT1, LASP1, HLA-DPA1, KCNQ2, KYAT1, SCN4B, GMFB, VAT1L, ADAMTS2, GPI, C8B, SORL1, EPB41L2, JUP, CFL1, PLXNB1, NME3, UCHL1, PLXNA3, SVIP, HSP90B1, RNASE2, ADGRG2, PLXDC1, LGI3, ZNF648, RAD23A, PGRMC1, SUMF1, PAFAH1B1, CAPN2, ELFN2, LY96, KDR, PEA15, NPEPPS, APOC4, PCDH12, CLMP, SVEP1, PRADC1, ORM2, STX1B, CPN1, THADA, EMC1, PPIA, YIPF3, AP2A1, LEAP2, GALNS, FLNA, FRZB, ANXA6, FABP4, ASAH1, LAIR1, TREM2, ACE, EZR, PROCR, CDH22, FAT2, FABP1, FGA, UPK3BL2, HSPA5, STX7, UFM1, F13B, ACYP1, FLRT3, PTPRF, COL6A2, ECRG4, WARS1, CRABP2, CP, FIBIN, CLIC1, CPB2, FAM20A, LINGO1, HAPLN2, ECM2, GJA1, GC, GDA, PPP1R7, LDLRAD3, ATRNL1, ANGPT2, MMP10, SEMA6C, LRP11, GDI1, SEMA3E, RAB14, APOC3, AGT, SUMF2, SEMA5A, OGN, RARRES2, VCL, BIN1, AKR1A1, ADAM10, LAYN, WFDC2, CLUL1, BAMBI, NEDD8-MDP1, H1-3, GLB1L, IL1RAP, CHI3L2, EPHA6, STAM, EFNB2, ICOSLG, RAB39A, LRRK1, ATF6B, HSPA8, ITGBL1, HEPACAM, CSRP1, FTL, BAX, GORASP2, ARHGDIA, LRRC4B, MANBA, FKBP9, RELN, GLUD1, SLC4A10, GLG1, MANEA, ST8SIA3, PDXP, PODXL, PRSS3, RCN1, C9, ATP1B1, LAP3, GXYLT1, APOL1, TGFBI, SLC1A2, CANX, DIPK1C, RGN, NCAM2, CD200, CALR, BKGD, PTPRN2, CACHD1, MEGF8, PDIA3, CA3, FLRT2, SLITRK4, ARPC2, PLIN3, SCRG1, CILP, IDI1, PLG, NRP1, CHPF, PPBP, SERPINE2, SEZ6L2, CAST, NXPH3, VAMP2, CAPZB, MYH9, CRB2, IST1, MDK, ANPEP, SLC6A5, SLIT3, ARHGDIB, ST3GAL6, CNTNAP3, LILRB1, OMD, ADPGK, NECAB2, MAPT, ALDOB, EIF2AK3, YWHAE, RTN4RL2, CSF1, LOX, MT1E, NDRG4, MMP14, ITPKB, TMED4, PCDHGA4, SHISA9, PIK3IP1, LYPD1, PCSK1, MRC1, COL18A1, FGFR1, PTPRK, CLN5, CLEC11A, TXNDC17, PTPRS, KRT74, DPP10, FCGR3B, TXN, ULBP2, CKMT1A, PEBP4, HAPLN4, SERPIND1, GALNT7, EMC10, STAB1, UNC5A, RHOC, SBSN, SEMA4A, LGI2, FGFR3, TMEM51, ADGRL2, NPTX1, CD99, AVP, A2M, PRSS1, CCL21, PRG4, FABP7, DNASE1, CXADR, OBP2B, DNER, PGP, CAMK2A, NTNG1, PLXNA1, TAC1, FSTL4, MAPRE1, ANK1, CRP, GLB1, NMB, TPST2, PTPRG, YWHAQ, MPI, SELENBP1, LAMA4, PDLIM5, C7, THY1, PCDHA6, HGFAC, RGMB, GALNT16, LGALS3, SCUBE3, QDPR, HEXB, TPP1, LMAN2, CPE, NXPE3, ATF6, SFRP1, EEF1A2, F9, MDH1, CNTN1, HEBP1, COA3, NAGA, RDX, FUT8, GRM5, FZD6, BLVRB, UST, SEL1L, B3GNT9, PCDHGC4, SARAF, ADGRA3, MEGF10, IDUA, BRINP1, B3GALNT1, PLXNC1, LRP4, PECAM1, PRSS23, UNC5B, CALB1, CD300A, SOD2, GNB1, PRCP, CD14, NLGN4X, FCGBP, PLD4, CD109, MIA3, ATP1A2, COLEC12, GSTO1, SBSPON, CTSH, PPIB, SOD1, DYNLL2, APOM, RXYLT1, PRDX6, APOA1, PCDHGC5, B4GAT1, SCN2A, PRKAR1B, DDB1, TOM1L2, C1QTNF4, PCDHGA3, NAGLU, NTS, LRP2, TUBA1A, BRSK2, TNFRSF21, PGM1, HBG1, MPZ, AIF1, IRX5, ESM1, PDGFB, C1QB, CAPNS1, HTRA1, LAMA3, ADO, EPHA4, FBXO2, C6, C11orf96, FOLR2, NCR3LG1, CFHR1, YWHAH, IGFALS, CLSTN2, COL11A1, SDF4, SHH, CPZ, SCARF1, KRT14, FAT3, EFHD2, TRAP1, TIMP3, C1RL, PCSK9, AHCY, HLA-B, NEU1, NLGN2, EPHA7, APOA2, FAM234A, COCH, ALDH1A1, PGD, FTH1, MRC2, TPM3, TXNDC5, PDGFA, APOD, CHI3L1, EIF4B, MATN2, LRFN1, C1GALT1C1, FLRT1, FBLN1, ITGA7, ABCC2, PRRT2, SERPINF2, HEG1, ASPN, VSNL1, CLEC14A, IFNAR2, TALDO1, CNPY3, OS9, AGA, B3GNT2, IGSF1, ENO2, TOMM22, CTSA, BPNT1, P4HB, PPM1L, C16orf89, PCSK6, CDC42EP4, CD74, HAVCR2, CTSB, CAMK2B, GAL, CNDP1, GRIA3, TGM2, FSTL5, MIA, CHRD, GNG2, LRP12, LAMB1, MYOC, PON2, PTGDS, CA14, UCMA, LDLR, CCL14, TUBB2A, MIF, VCAM1, NUTF2, MMP15, FAM171A1, PCDH1, C1S, SEMA4B, FIS1, GPR37, HYAL1, ITIH3, CADM3, TTR, CAPZA2, HSPE1, F12, CPM, DNASE1L1, MAN2B2, LDHB, NTRK3, FAP, LAMP1, LRP1B, PRKCSH, PTPRC, NETO1, ABRACL, PGLYRP2, VIT, SERPINE1, HLA-DRA, CALCA, RBP3, NAXD, RNASE4, VWA7, TXNL1, SLC12A2, IDH1, PROZ, OR52E8, SRPX, CAT, COMP, MGAT4B, TIMP1, TPD52L2, SUSD5, NFASC, NBL1, CDH20, PEBP1, ASPH, SSC5D, LILRA2, UBE2N, A1BG, UBA1, TNN, SPTA1, SERPINI1, CGREF1, QSOX1, CDH8, LRRN1, PCDH17, SULF2, CLSTN1, REEP2, LAIR2, DSG1, SEMA3C, NECAB1, ADAR, PVR, GLA, KRT77, DISP3, MMP24OS, DDR1, VASP, SHISA4, KIAA1549L, NLGN3, MAT2A, CUEDC2, PEDS1-UBE2V1, TCTN3, TLL1, IGF2, CARTPT, GALNT2, FGG, ADAMTS1, FSCN1, RCN2, LRIG2, RIDA, RNPEP, ATP12A, PCDHB2, CHST14, FZD3, ITGB4, DPP6, LUZP2, CDH10, PARK7, LRFN2, OLFM1, CHL1, PRND, DRAXIN, FGB, EFNA1, GDF7, LYPLA1, ORM1, IGSF21, F3, ATIC, FAM3B, HYOU1, IMMT, FLOT2, PCDH20, CRISP3, CPLX2, MANSC1, CDC37, LY6H, S100A4, TMEM132C, MAG, RNASE1, VTN, TPM1, GPC5, CHST1, FKRP, GFAP, BOC, NPPA, TGFB2, LYPD6B, NGFR, EXTL1, RNASE6, CBLN2, MGAT5, PCSK5, ACP2, ESAM, EIF5A, TM9SF3, STC2, LGALS1, PRDX1, CPA1, CPD, GFUS, TMEM59, GGT5, OTUB1, PRDX5, FMOD, PTK7, GALNT11, MAN2B1, NTNG2, DDR2, DDT, C1QTNF5, SERPINF1, AHSA1, DSC1, LPL, TGFB1, BDNF, TXNDC15, ST6GALNAC1, FKBP7, SHISA7, CENPF, SFN, GRID2, CRYM, QPCTL, CAPZA1, GPR37L1, GALNT17, LAMA5, FXYD6, POMGNT1, NPTX2, EXT1, FCN2, MFAP2, IDS, ST6GALNAC2, THBS3, VNN1, SEMA4D, YME1L1, C1QL1, PCDHGC3, EPHB4, TGFBR3, TWSG1, HLA-DQA1, ICAM2, PCDH19, UNC5C, SNX12, GRP, RBBP9, MOXD1, NRG3, LNPEP, CYRIB, ISM1, SELENOF, CRK, SIGLEC14, CHRDL1, LSAMP, ERP44, VIP, COL1A1, ADAMDEC1, MCAM, MAP1LC3A, FRRS1L, GBP1, COLEC11, PEPD, CHST12, GRIA2, GASK1A, DCBLD1, CDC42, TAFA1, PCDHGA9, BTN2A2, DEFA1, PLBD2, FCGR3A, LAMC1, DCHS1, PBXIP1, LTF, CD163, LAMP2, NRGN, IFNAR1, SERPING1, LTBP2, SFRP4, L1CAM, MGAT4A, CDH4, IMPG2, FAM177A1, PLXNA4, VWC2, NRXN3, AKR1B1, GSTP1, SYT7, CACNA2D1, BACE1, ITM2B, OLR1, SLC5A5, GOLM1, HYI, LPP, PKM, GDF10, TOLLIP, HAGH, LRRC17, UNC5D, BST1, CEMIP, FKBP1A, NCSTN, COL5A2, SERPINA1, MAN1B1, SDC1, COL15A1, UBE2K, PCYOX1, DLG4, PAMR1, IGF1, ARSB, NPNT, DCN, TAFA4, GBA1, UFD1, FABP3, WFIKKN2, TNFRSF1B, CHSY3, HS6ST1, RAN, CLSTN3, ACTG2, HSPA13, UBE2V2, C4A, FBLN2, DMKN, PDIA6, ST3GAL4, S100A11, TAC3, SLC39A12, JCHAIN, ATP1B2, FGFBP2, PCOLCE, TLN1, FBLN7, TNC, NRP2, MGAT1, RAB6B, FZD1, CFH, SIGLEC9, PCDH7, CEP128, GGT7, LBP, THBS2, CRELD1, FOLR1, TNFRSF12A, HBB, FNDC9, VCAN, MXRA5, EDNRB, KCTD12, PPP1R14A, GPM6A, NOTCH1, TNFRSF8, HK1, GNPDA1, CNPY4, PLXDC2, GNPTG, AKAP9, REG1A, PLXND1, SPON1, DPT, GSR, MFAP5, ERBB4, CFD, NPTN, TPBG, ENPP5, A4GALT, PCDHB15, YWHAG, SPINK5, VWF, PREP, MPZL1, ZGRF1, SCN1B, TF, PDGFD, ABI3BP, CTSS, ST8SIA5, AQP1, ANTXR1, HSPA1B, EVI2A, C1QC, C1orf56, PLEKHB2, NEO1, PCDH18, KIAA0319L, UBC, CXCL12, HSPA4, THBS4, HSP90AA1, DAG1, MYL6, HPRT1, LGALS3BP, HLA-E, PIANP, ROBO2, CPPED1, NUDC, GLTP, IGFBP2, SH3BGRL2, GAS1, GALNT5, SCG5, PCDH8, NRN1L, ADAMTS3, CNTNAP4, MASP2, NENF, SUGT1, HCN2, CA11, KRT5, ADAMTSL3, COL16A1, DHH, C5, SLC12A5, TRIM2, HMCN1, SCPEP1, CFI, MGAT3, MANF, IGFBP6, OSMR, NTM, MPST, ADM, TMED3, SNED1, PRRG1, AP1B1, VEGFD, GDI2, MXRA7, SCAMP1, SCG2, FAM171B, LZIC, CDH19, ACYP2, CD248, LAMP5, PET117, CTBS, SERPINA10, HSPA2, WNT4, NAXE, CNTNAP2, CEND1, POFUT2, CACNA2D2, RTN4RL1, TAGLN2, TXNRD1, IGFBP5, GUCA2A, CNP, CDH13, SPARCL1, SUCO, AMPH, EMC7, GAL3ST4, ALCAM, NCAM1, TFRC, ST6GALNAC5, AOC3, SHISA6, MAPK1, RNASET2, CADM1, CPQ, H2AC20, LMOD1, EPHB2, IGFBPL1, LTBP4, EXT2, FSTL3, CST3, KCNE5, RAB2A, AIFM1, OXT, COL21A1, MERTK, GHRL, CDH3, GRN, PTPRU, SPRN, SDK2, IFI30, CELSR2, PRL, NIF3L1, ADGRL3, EFEMP1, GYG1, PON3, CSMD3, C1QA, F7, NID2, SYT11, SCAP, CCN5, PCSK2, POLR2M, CBR1, HSP90AB1, IMPA1, FNDC4, TKT, NECTIN1, CHAD, ADGRG6, CDH6, KLK10, PKDCC, SPP1, SELL, EMILIN2, RNF13, RECK, GPX3, CRISPLD1, SEZ6L, RTBDN, KITLG, SCN3B, ITM2C, CRIPTO3, LY75, ASL, PYGL, TIMP4, NXPH4, VWA1, HLA-DPB1, HABP2, LMAN1, RAB35, HPR, EPHA5, LGI1, TMSB4X, CFHR4, PDGFRA, GALC, CHADL, ATP6AP2, SLC39A10, LTBP3, SELENOP, GPIHBP1, LRRC4, BMPR2, TMPRSS5, NRN1, ADAMTS4, WSCD1, SLITRK6, CD99L2, SDC2, PFN1, PDGFRL, LRG1, SMPDL3B, SHBG, DPYSL2, AZGP1, UBE2L3, RNF167, ITGB1, NRXN1, FAM234B, OAF, AHSP, NLGN1, CHGB, TUBB4B, PZP, DPEP2, SLC22A17, TPM4, FSTL1, CSF1R, SCRN1, LRPAP1, BCAN, GAP43, NOTCH3, PCSK1N, H4C1, LTBP1, GSN, MSLN, MESD, SEMA7A, PLD3, SST, DDRGK1, NBR1, IGF2R, CDH18, ANXA2, SPINT1, JAM3, PMCH, QPCT, GSTM2, TMEM132B, ADGRF5, JAG2, CNTN6, KNG1, DCBLD2, GRM4, RTN4R, CHST8, BMP1, PITHD1, GABARAPL2, B3GNT8, FCN3, ENTPD4, PCMT1, GOLIM4, PTPA, PTPRT, GPC4, GREM2, CHST6, IGFBP1, CRELD2, PXDN, ROBO1, SDK1, COL6A3, CA2, CCL18, CAPS, CADM2, FAM174A, GOLM2, AHNAK, LOC102724023, BMP4, SCG3, MDH2, APP, PTN, DPP7, FGL2, OPCML, CXCL16, TRHDE, EEF2, MBTPS1, PCDHB16, TNXB, IGFBP4, DCC, ITM2A, SEC23IP, PLXNA2, ALDOC, LSR, LRRTM2, KRT6A, SERPINB6, RPN2, ANXA1, VWC2L, VSTM2A, NHERF1, CD58, ACO1, PTPRM, LDLRAD2, HRG, LRIG1, KLK11, TPI1, GRM3, SGCE, GABBR1, CALY, CRHBP, ENOPH1, SPRING1, MYDGF, CNTNAP5, MBL2, LYVE1, MARCO, DSC3, AMY2B, AGRN, MARCKS, SEMA4C, COL5A1, PDIA2, PACSIN1, PYGB, ACTB, TOR1B, EFEMP2, GAL3ST3, APOH, NDRG1, FJX1, NUCB2, CDHR1, CFHR5, VGF, VLDLR, PLXNB2, GFRA1, TGOLN2, ENPP4, C17orf58, LOXL3, FAM3A, APLP2, NECTIN3, TYRO3, APLP1, GALNT6, SLC38A10, F5, CD320, MELTF, PENK, H2BC21, AKAP12, MAN2A1, CYCS, APOC1, ZNF511-PRAP1, DCD, COTL1, SGSH, SLITRK3, ABHD14A, SEZ6, EMILIN1, C4B, CDON, PRRT1, SPINT2, MEGF9, PILRA, MAP1B, SLITRK5, VSIG4, SPTAN1, C4BPA, SORCS3, CD47, MYG1, CD5L, CAPG, PODN, CD9, COL14A1, TMEM25, CD81, SCN2B, CALB2, PTPRR, DBH, SERPINA6, DSCAML1, GANAB, C1GALT1, PGAM2, AXL, ERAP2, SLITRK2, C12orf76, NPTXR, SERPINA3, CRYZ, SYT1, F2, YKT6, MMRN2, NEGR1, EDN3, INHBA, UBE2I, ASPRV1, CHRDL2, S100B, CD93, JAML, THBS1, TIE1, UGP2, PCDHA4, UBL3, GOT1, H6PD, SMOC1, PPT1, CDC50A, EXTL3, MAN1A1, HSPG2, MCFD2, LTA4H, HBD, SCUBE2, TNFSF12-TNFSF13, SYT2, DSCAM, ILDR2, APMAP, GALNT18, CYTL1, SERPINA5, MYRF, RNH1, LIPA, SPINK1, CD38, PSAP, MYH11, CNTN4, METRNL, NPC2, NICOL1, SOD3, EMILIN3, SLC9D1, BPNT2, PODXL2, MARCKSL1, DSP, AFM, GM2A, DYNC1I2, CCDC80, CLU, PON1, GSTM4, NPY, PKD1, KRT1, ENO3, B4GALT1, CEL, PSMA5, CYBA, INHBB, ADAM22, TMEM59L, THSD7A, NID1, APPL2, PCDH9, NEFM, PCSK7, CPN2, NSG1, CTSF, PPP3CA, ENO1, TNFRSF6B, H3-3A, PRKAR1A, GNS, ART3, USP14, ADAM9, JAM2, TFPI, INAFM2, VMO1, FKBP2, JAG1, PSMA6, XYLT1, PTMA, GLDN, PSMB1, SCGB1A1, TGFBR1, TMEM106B, MSN, NDST1, PHPT1, YWHAZ, ACP1, OBP2A, FUCA1, ADAM15, CD59, TRH, MILR1, SEMA3A, APOC2, LAMB2, UBQLN2, SAA2-SAA4, APOA4, ANGPTL4, MOG, ARL8B, UFC1, LFNG, FDPS, FAM20C, SUMO2, SNCG, GDF15, CLEC7A, KRT2, VAPA, RGS10, EFNB3, MMP28, F10, PCDHB9, CTRB1, TMEM132A, TOM1, KRT16, CAP1, CBLN3, KRT78, RELT, FN1, CTSD, RAD23B, ASGR2, NT5E, GPR180, CD209, TMEM132E, CNTNAP1, IL13RA1, POMC, CDH15, HIBADH, BSG, MMRN1, SEMA6D, FLOT1, SYNJ2BP-COX16, APOE, ABHD14A-ACY1, CSF2RA, SH3BGRL3, EPHA10, FGFR2, OXR1, MET, NTN4, LCP1, NELL1, GNRH1, CAP2, ROBO4, BTD, NTRK1, SEMA3B, CSPG5, ATP1A1, HAMP, REXO2, CFP, OSTM1, GPNMB, OLFML3, HDHD2, KLK7, MMP24, CD55, GNAI2, PCDHGB7, PCDHGA10, F13A1, ERMN, SHISA5, NQO2, STMN1, EDA2R, AHRR, XYLT2, GSS, C4BPB, NSF, PIGR, CNTFR, ATP2B2, PGK1, NDRG2, LAMA2, HCRT, CKB, EIF4G3, SPART, BLMH, UGGT1, FAIM2, TMEM130, TAGLN3, GFRA3, TXN2, CD46, FUCA2, ADAM23, GOT2, NNT, CA4, TNFRSF19, RAB7A, INHBC, PRKCG, CAND1, HEBP2, PGLS, SPTB, NOMO2, CNDP2, PROS1, CA10, COL26A1, DSG2, HEXA, C1R, CD84, SNCA, EBI3, CZIB, SQSTM1, CLIC4, ICAM1, DSTN, PPP3R1, CPAMD8, CRABP1, PI16, NPPC, SMPDL3A, DLK2, LEFTY2, ANG, CADM4, EEF1G, CLIC6, TNFRSF11B, HSPD1, CTSL, IGLON5, SCARA3, POSTN, ADAM28, ANGPTL2, SFRP2, ATP1A3, MXRA8, LRTM2, KRT9, CUTA, EFCAB14, PLEKHB1, CHST7, PTPRN, GALNT15, CETP, ADCYAP1, CRTAC1, WFDC1, TENM4, PTTG1IP, OLFML2A, TNR, PDGFRB, CALU, NDNF, PANX2, SERPINA4, CNTN5, GLOD4, FHL1, RAB4B, RPS28, CA1, FBLN5, PLTP, PCDH10, MST1, C3, VASN, SIAE, CCN3, FURIN, GLRX, GAPDH, TWF2, C2, SFTPB, MAN1C1, NHLRC3, TAFA2, DPP3, ME1, STX1A, FZD2, KRT10, DDAH1, SEMA3D, ANGPTL1, SKP1, IGLL1, CHIT1, GLIPR2, CHST15, HBEGF, OPTN, EXTL2, STC1, COL4A2, GLO1, NETO2, TIMP2, HS6ST3, NUDT5, PFN2, KREMEN1, AJAP1, SLPI, WIF1, MFAP4, ADAMTSL2, TMEFF2, PLSCR3, KRT31, CNTN2, MAN2A2, HACD3, RPH3A, RGMA, ST6GAL1, PTPRJ, LUM, TPT1, TDRD7, MGAT2, ATRN, EGFR, PALM, ADAMTSL4, F11, PROC, MFRP, ITIH5, TENM2, CHGA, DGCR2, ASTN1, PNOC, ABCA2, PRDX2, NRSN2, PRDX3, RIC3, HAPLN1, MMP2, GPC6, WBP2, BMP7, SDC4, IGDCC4, ITIH4, SUSD2, IL18BP, TNFSF8, EFNB1, CCDC40, ADGRG1, ENSA, DNAJB2, PLXNB3, ROR1, SMPD1, NDST4, HEPH, ABHD14B, HSPB1, ADAMTSL1, FABP5, ARHGAP1, THSD4, SLITRK1, ANGPTL7, PAPPA2, MTPN, CSTB, CRIM1, MATN3, MFGE8, CACYBP, STOM, ASTN2, PSMA4, ANXA5, COL12A1, CD33, GAMT, B3GAT3, P3H1, PRELP, COL28A1, SLC4A1, BCHE, XXYLT1, CPVL, UBE2D3, NELL2, ACAN, NIT2, SLIT1, RAB4A, ADAM17, TCN2, CBR3, PPP5C, PRRT3, MSTN, TTK, CDH7, EPB41L3, FAM3C, CPXM2, ENPP2, TBCA, ENG, ERLIN2, CMIP, S100A6, EDIL3, CBLN1, DBI, MINPP1, GINM1, HPX, SF3A1, PDGFC, DBNL, ICAM5, PLOD3, B4GALNT1, DNAJB11, HLA-C, PTPRO, FREM2, BGN, MDGA2, LYNX1, AHSG, FLNC, NPM1, CX3CL1, NEFH, ITIH1, GPR158, TNFSF12, B4GALNT4, FAH, SEMA6A, CCN2, ADH5, CTSV, EGFLAM, IGSF8, B4GALT2, SIL1, GAA, HBA1, RTN1, MGP, ACP5, ISLR2, WDR1, FAT1, ESD, TINAGL1, SPON2, TMEM132D, LDHA, ZP2, ENTPD6, CTSZ, FLT4, GRIA4, GRB2, KLKB1, SLC6A1, GKN1, FETUB, EFNA5, CNTN3, ADAM12, MRPL33, MT3, GALNT10, NXPH1, SLIT2, KIT, GGCT, SORCS1, STMN3, ARSG, NME1-NME2, CD302, GALNT13, PVALB, SEMA3G, COL3A1, HLA-A, SPOCK2, PXYLP1, OLFM2, BCAM, TRIL, CST4, HLA-DRB1, GASK1B, BPGM, MMP17, WSCD2, VIM, CSMD2, NOTCH2, VSTM2B, FKBP4, FBN1, SORCS2, SLC25A6, METRN, TSKU, HINT1, PTPRZ1, SELENOM, MASP1, NECTIN2, LHPP, AMBP, CDH11, DSC2, LAMC3, AK1, CDH2, ACVR1B, SNCB
Column: 12014_2024_9507_MOESM2_ESM.xlsx-Batch4-Gene_Symbol

Paper: PMC11437921 (part 4 of 14)
